Gene lists read by software from the paper's tables and supplementary files (Rummagene). Names were converted to human gene symbols, whatever the organism studied; row order is not kept.

Genes (1512): CLEC3B, ACSS2, CYTH4, AGTR2, SLC1A1, ST6GALNAC3, DOCK10, VWA8, UGP2, EMC4, DEPDC1B, THEMIS, CTLA4, ELOVL7, CISH, MRPL51, NEFM, SEPTIN3, SAMD7, ADAMTSL3, SACK1B, APOBEC1, MRPL38, EYA1, BCL2L15, SYCE3, AFMID, MOV10L1, NOXO1, PPP1R9A, SIGMAR1, RPS15A, GPR65, CHCHD7, EEF1A1, RPS29, HS6ST2, CHCHD6, POSTN, SNX10, GRHL3, GPR137B, IL18R1, NCF4, ZFAND2A, RNASET2, ACKR4, GSTT2B, IGFBP5, VASH1, TMEM132B, DLGAP5, CLYBL, COTL1, NRARP, TLR5, TENT5C, SMC2, GCNT1, CPT1B, TCAIM, SLC24A4, TRAF5, RPS16, HSD17B4, SREBF2, AS3MT, CNTN2, ACADSB, YBX1, TMPRSS6, CLDN2, SERPINE2, SYNPO, ADAMTS6, MOCS1, CSGALNACT1, FASN, LDHB, ANXA5, ELOVL2, C1QTNF2, SYTL3, PPM1H, ANXA2, STK32C, SELENOI, KMO, HAO1, RPL32, SCEL, OSBPL1A, CCDC146, LACC1, WT1, CTXN1, PLPP3, COL20A1, SMYD3, RPS24, RIDA, PLD5, STOX1, FGG, VLDLR, DLGAP1, TRPC3, HTR6, ARFGAP3, EPGN, DNAJC6, GATM, XYLB, COMT, HACL1, F8, GPR82, LEAP2, RESF1, PARS2, DBT, OSGEP, UNC13C, PRXL2A, ASPA, TGFBI, CTNNA3, TACR1, HIBCH, CDT1, TNXB, TDRD5, SNX22, EHHADH, SLC15A2, PTPRC, IFITM1, LAG3, SLC66A1, KCNV1, WIPF1, HRG, TPX2, SPC25, NARF, NDUFA8, MTR, LAMTOR5, PRKCB, BSPRY, TMEM220, GDPD2, RBM20, POLG2, RHBDF1, PARP9, RPL29, ALDH6A1, RPS17, LRRC17, MRAP, GBE1, SLCO4C1, P2RY6, DCLK1, ZFYVE28, TMTC2, PPL, KIF17, SYT17, ZC3H12D, GPR68, HSP90AB1, AGTRAP, PLP1, ACOT8, HAUS3, ATP6V1C2, OGFRL1, TMEM156, G6PC1, ATP5PF, GDNF, UGDH, RPL35, IL12RB2, SNAI2, EEF1D, VTN, SLC46A2, IRF7, SARDH, B4GALNT4, DACH2, ASPN, ABCG1, ALS2CL, COLEC12, CD247, ZFTRAF1, CACNA2D2, CAT, GAS6, TTC9, OCIAD2, ELOVL3, HEXD, DUSP14, CCDC160, FBXL8, PDPN, FAM171A1, HMGCR, FYB1, ME1, IDO2, SH3YL1, EHBP1, LCP1, MT-ND4, HTR7, TNFRSF8, MITD1, DCTD, ACOT13, SPP2, PPFIBP2, PIGY, BCAR1, SDHC, NCF1, LMTK1, ECHS1, THSD7A, RNF122, STK17A, RFFL, WDR27, CD96, PDZD9, AHRR, ARHGAP25, UBXN11, GREM1, LRRC32, NXPH1, SPX, ATP5PD, SERPINI1, DIO3, GJB1, SLC9A5, KNDC1, FETUB, AMACR, PLPP7, AADAT, RPL13, MCTP1, AGMAT, PHACTR1, LNP1, RGS1, TPI1, SC5D, COL6A2, CARD11, PRIMA1, CHRNB4, PDE7B, IL23R, EPSTI1, PHLDA2, SPATA4, UQCC5, RASSF5, PARP8, FA2H, GPR52, MRPL34, UXS1, CACNB4, TPCN2, FUT8, TSPAN1, RPL10A, F3, GMPR, TAGAP, PTCHD1, SNX5, TOR3A, ABCG2, PTPRO, SYPL1, TSPO2, SLC1A4, KCNQ1, IRF1, BIRC2, STAT1, LIMK1, ETV7, MYO5A, ICOSLG, INKA2, L3HYPDH, FAM168A, ZHX3, CFAP47, PDHB, FGFRL1, MCTP2, HORMAD2, UNC13D, FAM3C, SLC16A6, PLA2G3, TRANK1, SASH1, DNAJC12, MEOX2, TF, NDUFA10, GALNTL6, MST1, VPS37B, CD80, HMGCLL1, LCP2, BGLAP, NAAA, GCAT, RPS13, RNF150, ARHGAP15, ATP5MC1, SLCO5A1, IL20RA, PDCD2, FOXI1, SULT1C4, P2RY12, IMMP1L, PIGR, CSRNP3, ST8SIA4, GRIP2, MBL2, DRC3, GXYLT2, ZPLD1, HRH2, CLSTN3, ASPM, HEY2, RPL27, GALNT12, RYR2, ALCAM, ATP5MK, HEMK1, NCF2, ANLN, ACSF3, MMAB, OTULINL, SLC16A12, ADD2, AAMDC, MRPS23, MTHFD2L, CPEB1, SLC35F3, MRC2, NRG4, GATA3, LRRC63, PTGER3, CREB3L1, JAKMIP1, CDC25A, DBI, LYRM4, RPL30, CLDN16, RPL37, RACGAP1, MTG1, RILP, MATCAP2, GFI1, DPYD, TMEM64, ST6GAL1, TRIM71, AP1S3, ABHD6, RPL8, MT-ATP6, RNF213, SPDYA, ANGEL1, TRPS1, AHCY, GRHPR, CELF2, RXFP1, IKBKE, ADCY8, ARG2, RPS27A, SCP2, FOXN4, CRADD, RBKS, TAPBPL, FUT4, F2, SCARB2, COXFA4, UPB1, TTC38, RRM2, PRRG3, NEFH, SCN1A, VCAM1, CH25H, PIH1D2, PKD1L2, FRK, HSPA12A, SLC6A12, SDHAF2, SCLY, SLC26A9, NDUFS7, CTSS, CRY1, ALDH1A3, APMAP, EVI2A, MED27, PRDX4, TMEM40, FERMT1, ADAM8, AASS, AOX1, C1S, SRGN, SCCPDH, CENPV, NEGR1, MDH1, FAU, PHPT1, SYPL2, GABRD, IDH1, MINDY4, MGST3, TTLL9, L3MBTL3, KIF18A, PLPP5, MRPS18C, EFEMP1, CHIA, GLUL, HPX, DOCK2, CCNG2, ACOX2, TNFRSF6B, LY86, DCDC2, DRC9, CLP1, HRH3, ADCY7, IL22RA2, TRAF4, NOG, SPECC1, KIF21B, SLC66A3, LHX2, RPL3, OTUD3, TEKT1, LIPC, ATP5MC3, CHRNB2, CXCR4, F2RL2, MRPL27, SLC2A1, ZMAT5, DNAJB9, DHRS13, TRAF3IP3, BCL11B, INHBA, CLPTM1L, MITF, HPD, TACC3, C1QTNF4, HELZ2, CERS6, GGT7, LPAR5, ECE2, SLC25A24, EPHX4, MOGAT1, NIPAL1, IKZF1, XPR1, GPX8, TALDO1, SEMA4A, RBM43, CNP, GPR160, TENT4B, MYO15B, NRAS, ABI3, RPL34, MAP3K14, EEF1A2, HECTD2, SORD, KLHL42, EIF4EBP1, TMEM135, PLD1, NET1, GPR22, FLI1, LARS1, TOX3, POGLUT3, TNFRSF9, ABCC2, FAM78A, PHTF2, SULF2, ABCC1, TNFRSF13B, EREG, EMILIN2, EIF2AK2, LCAT, DAB1, SYNE1, RAB2A, CFI, RPS2, PTPN7, CEMIP, MCRIP2, AUP1, SFXN1, TNFSF13B, RPLP2, HEATR5A, NDUFB10, TTPA, ROS1, RSAD2, JDP2, CAMK1D, XYLT1, GAA, SLC39A6, TTLL1, ROBO2, CALCB, ALB, LMX1B, CD28, PGK1, TPPP, KIF23, PDHA1, MRPS26, PLAC8, FHIT, PIK3CD, ITGB5, ATP11C, UBA52, ABHD11, RNF19B, SCD, FAM81A, URM1, BATF3, KCNT2, HIPK2, IL2RG, CDC42SE2, NAMPT, NCOA7, LAPTM4A, MILR1, PLEKHA2, RAB30, VDR, COMTD1, FANCB, TLR7, DUOX2, TNIP2, CHST12, STAMBPL1, TNFSF10, RPL15, IL4R, WNT7A, PLA2G4A, HMGA2, ST8SIA5, CADM2, S100A11, KIF20A, GSTK1, TMEM169, FSD1L, DDT, BCL2A1, PAK6, LRRTM3, DCXR, PRSS35, PALMD, RPL39, RUNX3, RHOC, CRYBG1, HGF, CREB5, KIF11, TBC1D7, GCSH, MOCOS, FGA, SLC25A27, ST3GAL3, APELA, TBCEL, CHRNA9, CNPY2, GAS2L3, CBLB, PRCP, PIMREG, CACNG4, GPR132, NIPAL2, HORMAD1, RPS23, MT-ND5, BANK1, TMEM130, RPL12, GAB3, C1R, SLC47A1, PEMT, CRB2, ADGRG7, SFRP2, DENND2D, PKP2, PAQR9, ARFGEF3, LMNTD1, CMTR2, SULT4A1, NMI, ATP10A, RPLP0, ZFHX4, MUC13, P2RX7, UPP1, BLTP3A, ZC3H4, TNFSF8, OGFR, DEF6, DPT, ADRA1B, FGF19, SFXN2, GPR174, PRSS23, NAV3, CCDC134, ZNF217, EFR3B, COL9A3, CCL20, HSD17B7, DCSTAMP, SQLE, ATOH7, RPL36, IL17RD, SASH3, CORO2B, PDILT, RPS18, GCN1, ECI1, RPL26L1, SCRN1, CBLN4, PLK2, MPG, MIMS2, NDUFB3, SH3BP1, STARD5, RTN4, NUBPL, ANKRD6, P2RY13, SLC25A38, ACADL, AMN, GLDC, PTHLH, ZNF185, KIAA1210, SND1, EPHA3, MT-ND4L, BBOF1, USP18, DMGDH, ARMC9, LPCAT2, NCEH1, TMEM79, CD44, LYZ, CNTNAP5, DLGAP2, DOP1B, EI24, AACS, PIK3R5, SERPINB1, NDUFA11, VOPP1, DEPDC1, RFLNB, HAO2, CBFB, ALDOB, MT-CO2, C3AR1, TMEM268, AK8, HGD, CCDC40, SYNGR3, SMIM18, NFAM1, MACROD2, EDEM1, NPTX2, DRAXIN, CMTR1, SAMHD1, HSD3B7, TFRC, PAH, ABCB9, TSNARE1, SPON1, MPEG1, TC2N, WFIKKN1, ADAM12, CDK18, NXPE3, NDUFA7, PRKAR2B, SH3KBP1, CREG1, ALAD, PIK3C2G, LRRC75B, CARD9, ABCD2, RNF186, RPL6, ADORA3, RHOH, NDRG1, SCUBE2, STK40, POC5, CASP3, PAK1, PSPC1, TPT1, IL21R, SLAMF1, SPHKAP, JADE1, COL6A6, INPP5D, PDK4, SWAP70, BMP2, NDUFB4, ADIPOR2, PIN4, RPL7A, GPR55, UBE2H, FABP3, AMDHD1, GCLC, KCNJ4, DNLZ, KYAT3, CENPF, GMPPB, CCL19, ELF3, MT-ND3, ABCG4, CHDH, CCNB3, SLC17A9, SACK1H, RASGEF1B, STARD3NL, HAVCR2, TMEM205, CCR7, RIN3, PDXDC1, GYS2, NDUFA6, DTD2, CHCHD2, PCYT1B, LAMA4, NGFR, EEF1B2, USP25, CD2, TPD52L1, RPL24, ITGA2, PRKG2, NRGN, RPS12, ANKS6, ARAP2, DEUP1, RNLS, PLEK, SLC4A5, HINT1, PYCR3, ASAH1, STING1, HTRA3, ANKS4B, WDFY4, ALDH7A1, ACSS3, RSPO3, RASA4B, CMPK2, SUGCT, RPL14, TAP1, TMEM139, TSKU, PLAU, DNASE1L3, SLC15A5, GPR39, RFTN2, TSHZ2, GPR148, PRDX6, EDA2R, AKR1D1, MRPS24, MPC1, IQCH, TMOD1, DHCR7, BTLA, RAB7B, MPV17L, BUB1B, COL6A3, HRAS, IGFBP1, DECR2, TGM4, ADRA1D, ELOVL5, LY75, KREMEN1, RASGEF1A, PPEF2, ENTPD2, TAP2, IFI35, CPN1, B3GNT7, MYO1F, PKN3, ALDH9A1, DGKB, GNB5, CCDC62, ATP5MF, CRYL1, LYN, TMX2, GM2A, PSTPIP1, TLCD1, ACO1, CHAC1, TES, ATP10D, SLC9A1, RPS20, GGACT, TCF21, SPI1, EEIG2, BBS12, CST7, CC2D2A, FXYD2, CX3CR1, TLR4, PIK3CB, FHL5, DIO1, BST1, ACAT1, SLC37A2, CCR10, HAPLN4, ADAMTS2, PDE1A, ITIH4, RPSA, GAD1, PHGDH, TRPA1, GEM, RAB31, ZCCHC17, KCTD6, CHPT1, PMAIP1, TM4SF1, NIPSNAP1, GHR, CYRIA, LY96, CD99, ARL6IP5, NDUFA12, GPR34, RPS7, ABHD5, BMF, CHEK2, RGS8, GRIK4, ACADM, LONRF3, CYTIP, TMEM71, MUSTN1, STOML1, EXTL1, TIMM10, ADAR, CIDEC, RMDN2, SETD4, NRCAM, OTUD1, MRPL16, RPS11, MAFB, MICAL3, SLC6A13, RPL35A, PXYLP1, ENKUR, HLCS, CCNDBP1, CTNS, STOX2, SYK, DDX60, AHSG, SLC75A1, GRAMD1B, TSPAN32, CPNE2, DCLRE1B, ADSL, PGGHG, POU2AF1, PFKP, NAV1, SGCE, DRAM1, TMTC4, ALAS1, PCOLCE2, FBH1, ACOT9, NOS2, CLNK, IL17REL, ADGRG2, ATP5F1E, TMEM141, PIF1, FLVCR2, IL16, PDCD1, MC2R, TLN2, LRP8, FABP2, RPS3, PHLDB2, HADH, DSG2, DAPK3, IL33R, IL7R, SLC25A4, PTAFR, TOX, NHP2, SUSD3, ICA1, RMDN1, KIF1A, LGALS3, RCAN1, RHOQ, ACAD11, IFNLR1, SH3BGRL2, ARHGAP8, STBD1, CEP55, SLC16A5, LYRM9, PECR, GABRP, TRPC6, NDUFB8, PLN, IL5RA, SLC25A36, ATIC, ITPR3, LAMP3, PMVK, RGS20, EXD1, HIVEP3, CALML4, RUBCNL, ARHGAP28, ASB15, RPL17, MPC2, CITED2, ADK, ASAP3, LAPTM4B, SLC16A2, PROSER2, RCAN2, PERP, DRC1, RFC4, BACH2, IFT88, TNFSF15, GSS, SDCBP, EPS8, MICAL1, ACLY, IGSF6, CNKSR2, S100A16, SLC35D1, GAMT, IQSEC3, LHFPL2, LIX1, NEXN, NDUFB5, B3GNT5, ANKRD37, BDH2, COQ9, PASD1, LDLRAD4, ART5, BAK1, C8G, NEU2, RPL27A, NEURL1, ADAMTS18, PINK1, GBGT1, GART, PRLR, ARRDC2, TUBB6, SCNN1D, SLC37A4, TMEM154, ACACA, E2F1, CUBN, SHLD2, MT-CYB, SAMD4A, FN3K, KCNJ5, CSMD2, RBP3, SULF1, PML, NUGGC, FAM162A, RASD2, TNFRSF19, NUAK2, NDUFS6, TOR1B, PGM1, OPTN, ATOX1, LINS1, MAK, SATB1, PLD4, KLHL14, POPDC3, TDRD6, UGCG, NUP210L, FZD8, GLTP, PRELID3A, TMEM123, HPGDS, PTGR2, GPD2, HPSE, PTPN22, ATP5MG, F13A1, SOD1, TMEM98, PLA2G1B, AGPAT3, KIRREL3, STAT4, TAFA3, PDK1, CAPN6, ANXA4, SRSF5, ACTN2, ME3, SLC2A12, PDZK1, TXNRD1, WIPF3, ANK1, DYNC1LI2, PRDM1, PTMS, RUNX1, G0S2, SALL3, TOX2, GPA33, CTH, ZNRF1, MLXIPL, CHAD, EFCC1, AQP3, SPAG1, SNCG, CTNNB1, PTPRE, NKD1, MC5R, RPL23A, RPL22L1, LIN28B, PPDPF, UBASH3A, LAMP5, FGF2, IFIH1, NNT, MELK, PCBD2, FADS2, ARPC1B, PLIN5, DHX58, GLIPR2, ANTKMT, LRMDA, RNF180, GOLT1A, MFF, GC, TSPAN2, RPL38, RUNDC3B, TRIM25, MICOS10, EEF2, ALKBH3, NDUFB6, MT-CO3, ELOVL6, MCF2L, RAB44, PTPMT1, SLC6A17, TMEM45A, EPHX2, TMT1A, BLK, MRPL41, SSPN, AMPD3, GPR141, TSPAN9, NDUFS2, TFPI2, IL2RB, RILPL2, RPS25, MCM5, LAT2, PYGL, FEZ1, JCHAIN, P2RY14, MBOAT1, PCP4, ENO1, RPS28, LGMN, SELP, SHMT2, CLMP, CERCAM, TMEM164, PLVAP, CHRFAM7A, TFPI, TMEM37, EEF1G, SSX2IP, RTN4RL1, RASSF6, TMEM82, RNF135, TSHR, MMP17, MTHFD1, POP1, CCDC152, CXCR5, REL, OTUD7A, COL17A1, GSDME, ENPEP, RPS14, RUNX2, PITPNM2, ANKDD1A, POLR2H, NLRC5, SLC25A6, STX11, ZNF367, CASZ1, ABCC3, GPT2, HOXA2, XKR9, TNFRSF18, MOV10, SLC7A6, AMBP, SDC4, SLBP, STK24, ST6GALNAC2, CD83, SLC36A4, HDLBP, MATCAP1, ETFA, KIF15, ULK2, CRTAM, PLBD1, ARHGEF28, IRF6, DAO, ROMO1, FMO4, GPRIN2, NFKBIZ, ADAM22, RPS4X, UNC93B1, DAPL1, SEMA3E, DLAT, MT-ATP8, GNPAT, FLAD1, TM4SF4, STPG1, HOXB3, MATK, RPL22, ROPN1L, FABP7, DTX3L, SHH, ZNFX1, PHYKPL, NRG1, IGFBP4, MB21D2, ATP6V0A4, SGO1, VCAN, LSS, TXN2, NDUFC2, CRISPLD1, RPS27L, MYCBP, HACD4, SUSD1, SHROOM1, EVI2B, CHEK1, PAN2, MYRIP, PAPSS2, SHISA5, HNF4A, MIF, AGXT, NDUFA2, ASAH2, OTUD4, SAMD13, PAPLN, PIBF1, KPNA2, RIGI, CDH17, CCDC28A, TBC1D4, RIMS2, PSPH, ARSG, ADAD1, MYH7B, RUFY1, NEUROD6, BDKRB2, HDAC7, CDC20, TIPE3, LPIN2, SCG5, PEBP1, CIB3, HSD17B12, RPS3A, EPHA2, CD7, BPHL, SH2D4A, GPER1, ETFRF1, IGFBP2, USP35, IRF4, B3GNT4, GINS4, LAYN, KIAA1549, MDM2, MAMDC4, PRKX, TBK1, CDH6, DHCR24, MYPN, C1QC, EHD4, SLC25A1, TMEM106C, EFNA5, FGL2, RPS5, CERS1, NSDHL, UBE2D1, LAPTM5, SEC63, SAMD11, B3GAT1, FGGY, TMEM247, POLR2L, SEMA3C, TGM2, UBASH3B, TPH2, RAB36, COL6A1, FNIP1, KTN1, LMOD1, ARL11, RPL11, FDFT1, BTK, EPHA5, TDRD7, NT5DC3, GPAM, NKX6-3, MXI1, ST8SIA6, PIK3R6, CDKN1A, RPL23, AGMO, FZD9, NUSAP1, KL, DCBLD1, RXFP3, ACSL5, ATP5F1D, RASGEF1C, NDUFV1, MCEE, LIG1, CTSB, RNF43, PKIA, LHPP, COXFA4L2, DOCK8, ENDOV, PI15, TFEC, SLA2, ANKRD33B, FADD, IL10, ECI2, LPAR6, FDPS
Column: Table_1.xls-Supplementary_Table_S2-Unnamed_1

Genes (1545): TENT4B, COL6A2, ASAP3, ACE2, PARVG, YBX1, ST6GALNAC2, PAN2, PLBD1, SLC16A6, CXCR5, GDNF, HS3ST1, TTC9, ARHGAP25, PCDH20, KIF23, TEKT1, SULF2, HIVEP3, GPR22, CNP, FUT8, SLC9A1, NUDT4, SUSD1, DEF6, CBY1, UNC79, RAB26, ABLIM2, TACR1, CARD11, LDLRAD4, OTOA, NEGR1, RGS1, ANLN, LYPD6B, MAGI1, ARAP2, CFI, POP1, ARHGEF3, RPS6KL1, FZD5, CERS1, ABCC1, PPEF2, CREG1, CRB2, LIPC, MC5R, LRRC31, MTHFD1L, TSPAN1, HIBCH, TLR4, CIITA, STK24, SYK, LARS1, NDUFB8, AGMO, SACS, PROCR, TMEM64, ABI3, GSTK1, GPA33, SLC2A12, TMEM156, AIFM2, SLC25A13, NUSAP1, PRCP, SRGN, FDFT1, PLEKHS1, CELF2, TTC38, RHBDF1, DSP, LNP1, CFAP251, GC, GALNT12, OTUD4, VOPP1, ITIH2, PXYLP1, NCEH1, GYS2, PDK1, SLC66A1, SLC26A9, SCG5, KAT2B, B3GAT1, HS3ST2, POSTN, CMPK2, SHISA5, PTMS, TMSB4X, SORD, SACK1B, RNF150, SECISBP2L, PRICKLE2, NUAK2, RCAN2, ALCAM, THSD1, AGXT, CBLN2, MGAT4D, TMEM123, TDRP, NDUFV1, IL33R, SCUBE2, ASAP2, TEX9, OPN5, CD96, MAP2K5, DRC3, RIGI, DRC9, EIF2AK2, SERPINE2, HADH, GCAT, PAH, LAG3, CD9, ACACA, CRTAM, MATCAP1, GATA2, SFXN1, PRRG3, AMPD3, DHCR24, JARID2, GPR174, TDRD7, AMDHD1, EHF, CCN2, OSGEP, CD247, PECR, ANKRD6, PAQR8, EDA2R, CXCR4, TSPAN9, SND1, GABRA2, COQ9, MPC2, HOXB5, CA4, RFC4, SLC37A2, STC2, THBS4, TNFRSF17, NPNT, FABP2, GLYCTK, PEX1, TMTC4, TRPC3, LZTS3, CPXM2, CD3E, CD83, B4GALT1, LACC1, APRT, ABHD5, PDK4, TF, CLSTN3, SYNE1, BTK, GART, TMEM40, ALDH1A3, GPM6B, ATIC, KCNT2, KLF15, DUOXA2, SOX7, IFT57, AGPAT4, ABCD2, ECI2, CSF3R, GRAMD1B, BDH2, ETFDH, F8, LCA5, RIMS2, NMI, UPB1, HECTD2, OPTN, HACL1, PDGFRA, SNCG, SLCO4A1, CYRIA, CRY1, EMCN, NUBPL, BLTP3A, CAT, IL23R, GNB5, P2RY12, KIF26B, HGF, RAB31, IL12RB2, GCSH, FRMPD4, RESF1, KIT, CCDC88A, BHLHA15, TBC1D2, NCF1, IRF8, MINDY4, OSBPL1A, DTX3L, TRIM25, SH3BGRL2, EIF4EBP1, HDLBP, PLEK, EZR, ELF3, TINAG, TAP1, ATP2A3, SLC7A11, MAST3, PPDPF, PRKAR2B, ANKRD22, SLC44A5, RSPO3, SATB1, FETUB, DOCK10, VASH1, TOR3A, LGALS1, BBS12, FAM184B, OTUD3, PLEKHA2, CHRNA9, PLAU, MATK, PTAFR, GALNT7, PITPNM2, UGCG, ITGB6, LAPTM4B, ESRP1, AQP4, F2RL2, MRNIP, DTD2, CSRNP3, LRRC32, SHROOM2, IL5RA, OLFML3, SYBU, ACYP1, CARD10, SMYD3, HRH2, BMAL1, LCP1, ALB, CHKA, TMEM154, PDE7B, UCHL1, TSHZ2, CD28, LAMC2, CYTIP, ALDH1L2, SNX5, AREG, TMEM98, ATG13, UXS1, CNTNAP1, TMEM135, DIO3, BATF3, PTGR2, EEF1A1, MCOLN2, WNT11, DRAM1, FNIP1, PLA2G4A, CD2, ITPR3, OTULINL, MAFB, MLPH, PIGY, JAML, AUH, SCP2, DOCK11, IFI35, TMIGD1, SETD4, GOLPH3L, TOR1B, TCP11, ULK2, NT5DC3, MFAP3L, NLRC5, MATCAP2, SNAP91, CREB3L1, LY86, DYNC1LI2, MMD, RHOC, PIH1D2, IL16, PAK1, FADS2, RNF213, TUBB6, PEBP1, ZFAND2A, SLC38A6, MT-ND5, TNFRSF19, PIK3CB, TPH2, LRP8, CITED2, TBC1D8B, LRRFIP1, WDFY4, FGFRL1, DAO, CPNE2, GTF3A, ACAT2, RBM46, SUGCT, PRSS23, DPYD, TFRC, C1S, EMB, DIO1, FOXI1, NXPE3, CHRFAM7A, GPR143, KCTD16, ETFA, AZIN2, GAB3, NDST4, MYLK3, SQLE, ACLY, SH2D4A, ADGRG2, AK8, FMO4, NRXN3, BMP2, RASGRP1, SH3BP1, IP6K2, GPR160, SEC63, SLC25A38, PPM1H, GPR171, RPL3, COL6A3, DAB1, SPARCL1, UBE2H, DBI, VSTM5, IL20RA, PDCD1, ANTKMT, SOCS1, ACTA2, SLC5A9, RNF43, NET1, ELOVL6, BCO1, CCN1, P2RY14, TMEM100, SCN3B, FRK, A4GALT, CHRM2, RPS5, ID2, GPR52, CCL26, CFAP52, MCTP2, B3GNT5, TBK1, GNG2, GHR, GAS2L3, HRH3, ADSL, TMEM139, PRKCQ, UBASH3B, POGLUT3, SERPINC1, B2M, TNFSF11, ADAMTS18, TAT, PEMT, TTLL9, PKDCC, TRAF3IP3, ACTN2, VDAC1, HRG, ABCC3, ROMO1, TK1, SLC26A1, TMEM207, CNTRL, ACSS2, SFXN5, NUGGC, MBNL2, RSPO1, TNK2, PRDX4, CMTR1, FLAD1, LPCAT2, STAP1, ABCB9, AGMAT, PLPP7, LONRF3, FAM171A1, APMAP, IRF7, NNT, MBL2, LRBA, MAK, RPLP0, GRIK4, RCAN1, PTPRS, CHAC1, VWA8, SOWAHA, MT-ND4, PGPEP1, CENPF, CLDN16, PDHA1, STOML1, PAQR9, FAM78A, LGALS3, ARHGAP8, CFAP58, NFAM1, LSS, HAVCR2, PTPN22, HPSE, HGD, INPP4A, CAPG, SPIC, WNT8B, GFI1, NCF4, CRISPLD2, F13A1, SPX, STEAP2, HYI, CDHR3, ACOX2, NRROS, TGM4, ABHD6, ALDH4A1, SELENOI, XYLT1, ANGEL1, PLLP, VLDLR, ACADSB, LHX2, DCDC2, KCNQ1, CCDC62, COL6A1, CHRNB4, AASS, CD7, LIMK1, PPL, CDK2AP1, MUSTN1, SREBF2, NAALADL2, PRR5L, RAC2, SASH3, RUNX1, ARFGEF3, RPS27L, STBD1, CARD9, MB21D2, CXXC5, TMEM106A, GPRIN3, MCAM, BCL11B, VIL1, MMP17, POU2AF1, ARL4C, EDEM1, ADGRG6, APOBEC1, TNIP2, ACAD11, E2F8, GRIP2, PODXL2, FZD9, SLC25A29, ZNF469, EPHX4, SCN1A, SLC6A12, ST3GAL3, FXYD2, SLC24A4, C1R, NRARP, JAKMIP2, THEMIS, SLC15A2, CD99, RAB44, STARD4, FSD1L, NEUROD6, HSPA2, ITGB5, RAB36, RUFY1, EHD4, KCND3, CBLB, FN1, CIBAR1, PSTPIP1, DNAJC6, TCTN2, DLGAP5, IL17REL, DOK4, ANKDD1A, RIDA, CAMK4, BLK, AQP3, DHCR7, IGSF3, FAM184A, ACADL, LZTFL1, CGAS, RGS4, ALDOB, UBASH3A, PROSER2, LCP2, LMX1B, EPHA3, TNFSF8, SLC60A2, FABP5, FAM3C, MEOX2, ASAH1, SFXN2, FN3K, ASPSCR1, CALCB, ICA1, SERPINI1, SNX22, STX11, ADK, LY96, DMGDH, SGCE, BIRC2, CPN1, ADAD1, TRPS1, PARS2, HPGDS, COL17A1, SFRP2, TMEM171, DSG2, SDC4, ARPC1B, RFLNB, INSIG1, CHPT1, LPAR5, ECHS1, RNLS, UBXN11, ZNF423, MTHFD1, DKK3, TALDO1, RNASEL, DBT, AKR1D1, PINK1, KCNJ5, MEGF6, EPHX2, BDH1, MRPL30, CEP55, LSP1, CDHR1, RBP5, TSSK3, EBF2, GPT2, CDT1, PI15, MST1, MYRIP, BBS9, MMP7, DNASE1L3, NRG4, CDC20, GCNT1, TMEM169, MOB2, PHTF2, ABRACL, ANXA5, LPAR2, ACSF3, ARRDC2, GLIPR2, ELOVL3, TNFRSF18, TDRD9, STK40, MYO1A, SDCBP2, NCOA1, TCF24, FGF19, MSMO1, DNAH10, NHSL2, BRIX1, MALL, VILL, C1QTNF2, IL2RB, RINT1, ITPR2, IKZF1, TLCD1, ANKRD9, TENT5B, RAB7B, VTN, TSKU, INPP5D, SLC4A3, LAMP5, PTPN7, TBC1D7, ME1, PCYT1B, HTR7, TM4SF4, MICAL1, HMGCR, SAMHD1, ENDOV, BCAR1, TDRD6, TAGAP, STING1, DNAJB9, SLC38A2, TIPE3, PCP4, SPP2, PIK3C2G, EEF2, RPS4X, PDP2, IL7R, NADSYN1, AGTRAP, SAA2, MRC2, DACH2, CHST12, TBC1D4, TXNRD1, DENND3, RFTN2, ACADM, ZNF367, IL10, TENT5D, PPFIBP2, TMEM71, HORMAD2, PLAC8, FAM171B, NDUFA10, CPT2, JAKMIP1, CHEK2, KCNJ4, SLC12A8, NDRG1, DZIP1L, B4GALNT4, DNAH7, GLUL, PSD3, IL2RG, ARL11, COMMD8, ZNF831, DAP, NKX6-3, FOXN4, C1QA, PCOLCE2, CACNA2D3, MDM2, MAMDC4, ADGRG5, S100A11, APELA, GBGT1, CCDC6, MCF2L, CTH, PARM1, CKAP4, ANKS6, COXFA4L2, GGACT, GRAP2, PARP9, STARD3NL, UNC5B, HTR1D, GBE1, RSRP1, MED12L, FTO, BAG3, RRM2, MYLIP, TRANK1, CLIC5, MMP9, ST8SIA6, TXK, ADGRG7, HAO2, HTR6, FDPS, SUSD3, KCNAB1, POLG2, TMEM164, LRRK1, TCAIM, SERPINB1, ICOSLG, SDCBP, PAK6, ROBO2, SPON2, JCHAIN, EPSTI1, ZBBX, TLN2, ITM2C, CFAP210, ZNFX1, TACC3, JMJD6, ARSG, FOSL2, MKNK1, OSR1, MAN1B1, SYNPO, HELZ2, LYZ, SSBP2, SGPP2, P2RY13, TSPAN32, PMAIP1, WNT7A, CLIC3, SYPL2, SLC30A7, TNFSF15, UNC5C, NPDC1, MAT1A, PTGER3, SLC7A3, AS3MT, DHX58, PPAT, PSPH, CMTR2, CHODL, ASPA, TAP2, UBE2QL1, TMTC2, HS2ST1, ZFYVE28, CLPTM1L, MITF, TRIM71, DCLRE1B, IGFBP2, ACO1, TSHR, CCDC152, AMBP, CD4, ETV7, FERMT1, DDX60, ATP5MG, GPX8, PMVK, GPR34, FGGY, HACD4, MDH1, NIPSNAP1, STAT1, PLEKHG4, PIF1, EPHA2, ABCG1, PAPSS2, OGFR, RTN4, KLHL14, SULT4A1, VPS54, NAV1, SYTL3, MYO1F, CNTNAP5, KLHDC7A, PPP2R2B, ANXA2, ADAM8, SUSD2, TFPI, PIMREG, IKZF3, TMEM268, AAMDC, ITGA2, FBH1, ELOVL5, RNF19B, DNAJB5, IQSEC3, NR4A3, DEUP1, SLC37A4, DAPK3, PRKN, APOH, PTPRO, PRAG1, ASL, LYRM9, UNC93B1, DNAJC5, EEF1G, MYOT, SLC46A2, BCL2A1, ATP2B2, PPP1R1C, LRRC26, LEF1, RFFL, AHSG, BBS7, ENKUR, KIF15, ANKS4B, GLUD1, MRPL34, ALDH9A1, SULF1, TBX18, USP18, CIDEC, NAMPT, PTPN3, SHMT2, GRIP1, COTL1, ZCCHC17, TNFRSF8, B3GNT4, SLC25A1, ALDH6A1, TPI1, PIK3R6, ZPLD1, DNAJA4, RUNX3, TMOD1, TC2N, PLCXD3, TMEM247, MCFD2, HOMER1, TPPP3, SNAI2, DLGAP2, EI24, MT-CYB, DGKB, IL18R1, LDHB, PLAGL1, PLS3, F2, TMT1A, MOV10L1, TNR, UBR2, RBKS, EDN1, IKBKE, FGA, CA7, RUNX2, BUB1B, ZC3H12D, OGFRL1, SAMD11, PFKP, TCF21, PRKX, JPH2, MOCOS, SCNN1D, TXNDC12, HPD, PDGFB, HSD17B12, TFPI2, GLS, STK32C, EVI2B, NDUFAF6, VAV3, RASSF6, MC2R, NCF2, PKD1L2, GABRP, RSAD2, ACSS3, TM4SF1, AGTR2, LYPD1, LAMA4, SH2B3, SH3YL1, GPR55, GGT7, PRXL2A, PKN3, BAK1, PLVAP, RGS20, NRAS, NPAS2, RXFP3, YPEL1, SLC75A1, LIN28B, LAT2, WIPF3, SLC25A27, SCD, GM2A, ZNF185, SPAG1, DEGS2, GPR27, CHIA, NFATC2, GPD2, DOCK8, GPNMB, IFIH1, FREM2, LRRN1, GEM, TMEM132D, TMEM130, SLC9A5, NT5C2, SUCNR1, KIAA1549, MPEG1, LRPPRC, KYAT3, ALKAL2, PYGL, CST7, TRPA1, FAM117A, PRIMA1, SAMD13, NKD1, MOGAT1, CERCAM, ST3GAL6, COMT, DENND2D, FYB1, CDKN1A, SLC6A13, FAM13A, ATP5MF, SCNN1B, DUOX2, NCS1, FUT7, ITIH4, SLC16A2, CPT1B, HEATR5A, ARHGAP15, CHRNB2, GNPAT, CCL19, FANCB, ART5, MAPKAP1, SEMA4A, KIF13B, ATP6V1C2, ISG20L2, HSD17B4, LRRTM3, HVCN1, PLA2G3, HOXA4, TSPEAR, IKZF2, GRHL3, SSTR1, TAPBPL, GNA11, CTLA4, ANKRD33B, IFITM1, SLC35D1, APOB, PCGF3, IFITM2, TRAF5, ITK, PHYHD1, ENTPD2, GDAP1L1, CCL20, TMEM220, FLVCR2, GATM, SLC15A5, SAMD7, GPR132, ALDH18A1, PHLDB2, ARG2, MILR1, CD44, CLYBL, MACROD2, BMPER, CFAP92, GPR65, ADAMTS2, XPR1, TRIM35, OLFML2B, CXCR6, P2RY6, FGG, TENT5C, SLC26A11, SLC17A9, COL21A1, CYTH4, TMEM37, MYOZ3, CENPV, LCK, KRT23, ANXA4, EREG, GJB1, SMAD7, SLC25A37, FGF2, ASAH2, KLF10, PHYKPL, ELOVL7, DRC7, RPL12, RHOF, GPR141, GSTT2B, SLC25A24, RPL22L1, ADIPOR2, HAPLN4, EEIG2, GSDME, SAMD4A, CLMP, RGS2, P2RX7, LEAP2, MED27, MYO15B, KLHL6, TNFRSF9, ACAT1, UGDH, CACNG4, PALMD, NEURL1, IDH1, SC5D, PPM1E, NPM3, ZNF521, SPI1, PRDM1, ROPN1L, OLFML1, KREMEN1, ETNPPL, HELB, TFEC, TECR, CHDH, MT-ND4L, GAS6, BRSK2, YES1, ACKR4, STAMBPL1, ST3GAL1, LPAR6, RASA4B, ADAM12, DRD4, ACOT8, TMEM132B, ATP6V0A4, RXFP1, HIPK2, AOX1, MELK, LMOD1, STOX2, RNF135, ATP8B1, ALKBH3, AMACR, GRK5, USP46, NPC1L1, ARMC9, TMEM132C, COL13A1, RHOH, RNF144A, GJB3, MYO3B, E2F1, AHRR, TES, LAPTM5, CD180, TOX3, NEFM, RPSA, TTC12, RPL10A, CHCHD6, SLC7A6, ARHGAP28, RUBCN, PASD1, IDO2, DCSTAMP, CADM3, PTPRE, CRYL1, DEPDC1B, CCR7, SPDYA, ENPEP, SCCPDH, KCTD19, XYLB, HRAS, LY75, AMN, LAPTM4A, RUBCNL, ABCG4, SYT6, EMILIN2, IFT46, IRF1, MBOAT1, SHH, CDC42SE2, CASP3, COL6A6, STOX1, MYPN, GDPD2, DECR2, SMAD9, FASN, VCPKMT, PIBF1, G6PC1, NIBAN1, BATF, DPT, KCNV1, ARFGAP3, VDR, MFNG, GMPPB, IRF5, RASGEF1B, ROS1, TLR7, HSPA8, MPP4, GMPR, SLC25A6, KBTBD3, EFEMP1, UNC13C, PRDM6, GAMT, MYBBP1A, NIPAL1, L3HYPDH, DUSP6, PCDH10, BMF, ATP5F1E, VIM, ATP11C, ASB15, TGFBI, PGM1, RSL1D1, VCAN, TMEM45A, BBOF1, PLA2G1B, MYCBP, CAPN6, LGR4, MOCS1, FA2H, ABCC2, DDT, SRCIN1, ABHD17B, KIF17, ADA, TMEM106C, TTPA, SLC9A3, SLC16A4, ST8SIA5, RIN3, EEF1A2, ABHD11, NSDHL, CCNG2, SCG3, ACSL5, MAP3K14, MPC1, MTHFD2L, GREM1, ADAM22, NFKBIZ, CD79B, AHNAK, TSPAN8, ALDH7A1, LRRC56, ARHGEF28, PLN, TESC, SEMA3E, TMEM79, CTSB, DLAT, PTPRR, SYT14, TTLL1, TNNI2, HNF4A, MPG, ABCG2, EVI2A, HLCS, CCL28, ZFHX4, PTPRC, MAP3K7CL, TNFRSF13B, ANXA1, SLC45A3, EXTL1, TMEM200C, GPAM, PGK1, RGS8, HOXA2, IFT54, NOXO1, EPGN, AGPAT3, EVA1A, GAD1, MPV17L, IQGAP2, RASD2, NCOA7, MITD1, EHHADH, CXCL8, AACS, ZNF366, PDHB, SEMA3C, CC2D2A, TSNARE1, SLAMF1, PAQR5, PRDM14, FADD, DCHS2, ANKRD37, RILPL2, TMPRSS6, B3GNT7, ERO1B, PML, HORMAD1, ISM2, MYO5A, LRRC42, ARL6IP5, MCM5, EMC1, ALAS1, EYA1, ETFRF1, TNFSF10, ENO1, CDH6, LRRC63, CDKN2C, PRKG2, OCIAD2, TNFSF13B, ADAMTSL3, GPHN, PRRX1, NEU2, HAS2, CDH17, CD40LG, PHLDA2, SYNGR3, LCLAT1, LMO2, GPRIN2, RBM20, PLK2, VCAM1, ST6GAL1, IL21R, TMCC3, DSCAML1, KIAA1210, MRAP, STK17A, PDILT, PDGFA, AHCY, SPECC1, NDUFC2, IRF4, BCL2L15, PDPN, GATA3, HSD17B7, ATP8A2, RASGEF1C, PDE1A, SMAD1, DACT1, FABP3, CSMD2, MUC13, RYR3, ARHGAP45, FRMD6, EFR3B, ME3, RNASET2, MOV10, ALS2, MXI1, DLD, SLC22A13, FABP7, SLC1A1, PCBD2, PARP8, SARDH, KLHL42, MTR, AP1S3, NBEAL2, JADE1, TNFRSF6B, PLD4, LIMD2, UCK2, ASCC3, SYCE3, OLFM4, PDE7A, SSX2IP, SELP, WFIKKN1, DCTD, CAPRIN2, SLCO5A1, IL1RAPL2, CCR10, CAPSL, MARCKSL1, BANK1, ELOVL2
Column: Table_1.xls-Supplementary_Table_S4-Unnamed_1

Paper: PMC12913488
